Gene lists read by software from the paper's tables and supplementary files (Rummagene). Names were converted to human gene symbols, whatever the organism studied; row order is not kept.

Genes (173): A2M, ABL1, AGPAT2, AKT1, APOC3, APOE, APTX, AR, ARHGAP1, ATF2, ATM, ATR, BAK1, BAX, BCL2, BMI1, BUB3, C1QA, CAT, CCN2, CDC42, CDK7, CDKN1A, CDKN2A, CDKN2B, CEBPA, CEBPB, CHEK2, CISD2, COQ7, CREB1, CREBBP, CSNK1E, DDIT3, DGAT1, EEF1A1, EEF1E1, EEF2, EGFR, EGR1, EMD, EP300, EPOR, ERBB2, ERCC1, ERCC2, ERCC4, ERCC5, ERCC6, FAS, FEN1, FGFR1, FLT1, FOS, FOXM1, FOXO1, FOXO3, GCLC, GCLM, GHR, GRB2, GSK3B, GSR, GSS, GSTP1, H2AX, HDAC1, HDAC2, HDAC3, HIF1A, HRAS, HSF1, HSP90AA1, HSPA1B, HSPA8, HSPA9, HSPD1, HTT, IGF1R, IGFBP2, IGFBP3, IKBKB, IL2RG, IL7, IL7R, IRS1, IRS2, JAK2, JUN, JUND, KCNA3, LEP, LMNB1, MAP3K5, MAPK14, MAPK3, MAPK9, MAX, MED1, MLH1, MSRA, MT-CO1, MXI1, NBN, NCOR1, NCOR2, NFKB1, NFKBIA, NR3C1, NUDT1, PARP1, PCK1, PCMT1, PCNA, PDGFB, PDGFRA, PDGFRB, PEX5, PIK3CA, PIK3CB, PIK3R1, PLAU, PML, POLA1, POLD1, POLG, PPARA, PPARG, PPM1D, PPP1CA, PRKCD, PSEN1, PTK2B, PTPN11, PYCR1, RAD51, RAD52, RAE1, RELA, RPA1, SDHC, SHC1, SIN3A, SIRT3, SIRT7, SNCG, SOD1, SOD2, SP1, SQSTM1, STAT5A, STAT5B, SUMO1, SUN1, TAF1, TCF3, TERF1, TGFB1, TOP1, TOP2B, TOP3B, TP53, TP53BP1, TPP2, TXN, UBB, UCP2, UCP3, VEGFA, XRCC5, XRCC6, YWHAZ, ZMPSTE24
Column: srep15145-s9.xls-Sheet1-Supplementary_Data_S8_-_Overlapping_aging_genes_between_GTEx_aging_genes_and_GenAge_genes
Caption: Supplementary Data S8

Genes (156): ACADVL, ALDH1A1, ALDH1A2, AMDHD2, ANAPC11, ANKRA2, APBB3, ARHGDIA, ARHGEF3, ARL4A, ATG2B, ATP5MG, BMX, C14orf132, C19orf53, CAMK1, CAMSAP1, CAPN3, CAPS, CCDC3, CCNB1IP1, CGGBP1, COL16A1, COL4A2, CORO6, CPE, CPEB2, CRLS1, CRTAC1, CYBRD1, CYP27A1, DERL1, DKK3, DNAJC15, DNM1, DZIP1L, EIF6, ERBB2, ETFA, ETFB, FAM89A, FBLN5, FBXW5, FNIP1, FOXC1, GARNL3, GCHFR, GFPT1, GPT2, GRAMD2B, GRK5, GSTM5, HCFC1R1, HLTF, HOXC6, HPS4, HRH1, IFRD2, IGF1R, IL11RA, INTS3, ITGA11, ITGA5, KAT2A, KIFBP, LAMB3, LIMK1, LMO3, LPAR1, LRRC17, LSM1, MAOB, MAP4K5, MAPKAPK3, MBNL2, MLLT10, MPST, MRPL14, MRPL4, MRPS15, MRPS16, MTMR11, MYL6, N4BP2L1, NDUFB2, NEK1, NMT2, NNAT, NSDHL, OXT, P3H3, P4HA2, PALLD, PBX3, PC, PCK1, PCNX2, PDE1B, PFN1, PGP, PHF14, PLAT, PMM1, PMVK, PNPLA3, PPP1R1B, PRRG3, PTK2B, PTPRF, RAD23B, RBM17, RCBTB2, RMDN3, RNF19A, RPIA, RSBN1, RTKN, RTN4, S100A11, SACK1H, SCARA3, SCN4A, SCPEP1, SHC1, SHMT1, SLC17A7, SLC22A17, SLC25A1, SLC35A5, SMIM29, SMOC2, SORBS3, SPON2, SRGAP1, SSNA1, STAMBPL1, STAT5A, STRAP, SULF2, TCTN1, TLK1, TMOD1, TNFAIP3, TRAPPC5, TRIM22, TTC21A, TTC28, TUFM, TULP3, TWSG1, VPS8, WDR20, WSB1, ZC3H7A, ZDHHC17, ZNF680
Column: srep15145-s7.xls-Overalpping_aging_genes-Supplementary_Data_S6_-_Comparing_the_aging_genes_identified_by_GTEx_and_MuTHER_data_using_our_regression_model
Caption: Supplementary Data S6

Genes (1718): AACS, AASDHPPT, ABCA1, ABCA5, ABCA8, ABCB8, ABCC5, ABHD14A, ABI3BP, ABL2, ABTB3, ACACA, ACAD9, ACADVL, ACAP2, ACE2, ACER2, ACER3, ACSL3, ACSS2, ACTR2, ACVRL1, ADA, ADAM12, ADAMTS2, ADAMTSL1, ADAMTSL4, ADGRG1, ADI1, ADIPOR1, ADM, AFAP1L1, AGGF1, AGMO, AGTPBP1, AGTRAP, AHNAK2, AHSA1, AIG1, AKAP11, AKAP13, AKNA, ALAD, ALDH18A1, ALDH1A1, ALDH1A2, ALDH2, ALDH5A1, ALDH6A1, ALDH9A1, ALG13, ALG3, ALKBH1, ALKBH6, AMDHD2, AMPH, ANAPC11, ANAPC13, ANAPC16, ANAPC5, ANKDD1A, ANKMY2, ANKRA2, ANKRD16, ANKRD39, ANKRD6, ANKS1A, ANKS6, ANO1, ANO10, ANO3, ANO6, ANPEP, ANXA2, ANXA7, AOX1, AP1S1, AP2M1, AP3B1, AP4E1, AP5M1, APBA2, APBB3, APCDD1L, APEH, APEX2, APH1B, APOB, APOBEC3A, APOD, APOLD1, APPBP2, APRT, ARAP1, ARB2A, ARF5, ARFGAP2, ARHGAP20, ARHGAP27, ARHGAP33, ARHGDIA, ARHGEF28, ARHGEF3, ARHGEF6, ARHGEF9, ARL4A, ARL5A, ARL6IP4, ARMC8, ARPC4, ARSB, ASF1A, ASPSCR1, ATAD1, ATAT1, ATF4, ATF5, ATF6, ATF7IP2, ATG101, ATG2B, ATL3, ATN1, ATOX1, ATP1A2, ATP5MG, ATP6AP2, ATP6V0A4, ATP6V0B, ATP6V0D1, ATP6V0E2, ATP6V1D, ATP6V1G1, ATP7B, ATPAF2, AXL, AZIN1, B4GALT5, BAALC, BABAM1, BAD, BAZ1A, BBOX1, BCAR3, BCKDK, BCL6, BCS1L, BDNF, BEND3, BEND6, BET1, BGLAP, BHLHE22, BHLHE40, BHLHE41, BIN1, BMAL1, BMP1, BMP6, BMPR2, BMX, BNIP1, BNIP2, BOLA3, BRME1, BTBD3, BTG2, BTG3, BTN2A1, BUD13, C14orf132, C14orf93, C19orf53, C1QTNF3, C1QTNF5, C1QTNF6, C1orf52, C21orf58, C5AR1, C6orf141, C9orf78, CA12, CA3, CA8, CACHD1, CACNB3, CADM2, CALD1, CALHM2, CALM1, CALM2, CALML4, CALN1, CALU, CAMK1, CAMSAP1, CAMSAP2, CANX, CAPN1, CAPN3, CAPN5, CAPNS1, CAPS, CAPZB, CARD6, CARD8, CARHSP1, CARM1, CAV2, CAVIN3, CBL, CBLB, CBR3, CCDC124, CCDC150, CCDC167, CCDC3, CCDC80, CCDC89, CCL13, CCL16, CCNB1IP1, CCNDBP1, CCNE1, CCNF, CCNG1, CCNP, CCNYL1, CCS, CCT7, CD163L1, CD248, CD276, CD2AP, CD300LG, CD48, CD59, CDC14B, CDC25B, CDC37L1, CDC42EP2, CDC42SE2, CDC50A, CDCA5, CDH13, CDH23, CDH5, CDK14, CDK9, CDKL2, CDKN2B, CDKN2C, CDRT4, CDV3, CDX2, CEBPD, CENPF, CEP41, CEP97, CERCAM, CERK, CES4A, CGGBP1, CHCHD7, CHPT1, CHRNA1, CHST12, CHUK, CIAO1, CIART, CIC, CILK1, CISH, CITED2, CKB, CLDN23, CLEC10A, CLEC11A, CLEC14A, CLEC3B, CLK1, CLN3, CLRN3, CLTA, CLTB, CMAS, CMC2, CMPK1, CMTM3, CMTM4, CNEP1R1, CNFN, CNN3, CNTFR, COA1, COASY, COG2, COG4, COG5, COG7, COL12A1, COL16A1, COL18A1, COL1A1, COL1A2, COL4A2, COL5A1, COL5A2, COL6A1, COL6A2, COL6A3, COLGALT1, COMMD9, COPS6, COPS7B, COPS8, CORO6, COX15, CPAMD8, CPE, CPEB2, CPN2, CPNE3, CRABP2, CRB1, CRB2, CRELD1, CRIM1, CRKL, CRLF3, CRLS1, CRTAC1, CRY1, CSE1L, CSGALNACT1, CSNK1D, CTR9, CTSG, CTSO, CUEDC2, CUTA, CXCL12, CXCR5, CYB561D2, CYBC1, CYBRD1, CYFIP1, CYP26B1, CYP27A1, CYP2S1, CYP4F12, CYP4X1, CYTH3, CYYR1, CZIB, DAAM2, DACT1, DAGLB, DAZAP2, DBN1, DCAF12L1, DCAF7, DCLK1, DCLRE1A, DCPS, DCTN5, DCTPP1, DDAH1, DDRGK1, DDX17, DDX56, DEGS1, DEK, DENND11, DENND2B, DERL1, DGKB, DHRS11, DHRS3, DHX34, DIAPH1, DICER1, DIO2, DIP2B, DIXDC1, DKK3, DLK2, DMTF1, DNAAF2, DNAJB12, DNAJB5, DNAJC15, DNAJC19, DNAJC24, DNASE1L1, DNM1, DOCK1, DOK4, DPAGT1, DPCD, DPEP3, DPM1, DPT, DPYSL2, DRG1, DRP2, DSC2, DSE, DSTN, DTNA, DUSP4, DUSP5, DVL2, DYM, DYNC1I1, DYNLRB1, DYNLT1, DYNLT4, DZIP1L, E2F1, EAF1, EBI3, EBP, ECM1, ECM2, EDC3, EDF1, EEF1AKMT3, EEF1D, EFCAB14, EFNB2, EFS, EGFL6, EGFLAM, EHD4, EHHADH, EIF2A, EIF2B2, EIF3B, EIF3L, EIF4E2, EIF4E3, EIF4G2, EIF6, ELK1, ELMO2, ELOVL6, EMILIN1, EMILIN2, EML4, EMP3, ENPP4, EPAS1, EPB41L2, EPB41L5, EPB42, EPG5, EPS15L1, EPS8, EPS8L1, ERBB2, ERCC1, ERCC6L, ERGIC3, ERP29, ERV3-1, ESR2, ETF1, ETFA, ETFB, ETFRF1, EVA1B, EXOC1, EXOSC5, EXPH5, EYA4, F10, F8, FAAH, FAAP100, FABP7, FADD, FADS3, FAF1, FAIM2, FAM111B, FAM124B, FAM131A, FAM131C, FAM135A, FAM13B, FAM171A1, FAM174C, FAM177A1, FAM217B, FAM241A, FAM43A, FAM43B, FAM53B, FAM81B, FAM89A, FAM8A1, FASTK, FASTKD3, FASTKD4, FAXDC2, FBLN1, FBLN5, FBN1, FBXO21, FBXO30, FBXO6, FBXW11, FBXW5, FBXW9, FGF13, FGF9, FGL2, FIBP, FILIP1, FKBP11, FLII, FLNB, FLVCR2, FLYWCH2, FMO3, FNBP1, FNDC1, FNDC3A, FNDC5, FNIP1, FOCAD, FOXC1, FOXJ2, FOXO1, FRMD3, FRMD6, FRZB, FTH1, FUBP3, FXYD1, FXYD5, FXYD6, FYN, FYRD1, FZD9, G6PD, GABARAPL2, GABRA3, GABRA5, GADD45A, GALE, GALK1, GALNT13, GALNT16, GAP43, GARIN5A, GARNL3, GAS7, GATA3, GATM, GBP4, GCA, GCHFR, GCLC, GET1, GFPT1, GFPT2, GFRAL, GGNBP2, GIGYF2, GIMAP6, GIMAP7, GIMAP8, GK2, GLE1, GLG1, GLIPR2, GLMP, GLS, GMEB1, GMPPA, GMPR2, GNA13, GNB4, GNG11, GNGT2, GOLGA7, GORAB, GOSR1, GPAA1, GPATCH3, GPC6, GPD1L, GPHN, GPN2, GPR162, GPR171, GPR34, GPRC5C, GPT2, GRAMD1A, GRAMD2B, GREB1, GREB1L, GREM1, GRHL1, GRK5, GRN, GSTM3, GSTM5, GTF2B, GTF2I, GTF3C5, GTSF1L, GUCY1A1, GYPA, GYPC, GZMA, GZMH, GZMK, H1-10, H2AJ, H2BC5, H4C1, HABP4, HACD2, HACL2, HAPSTR1, HAUS8, HCAR1, HCFC1R1, HCN3, HDAC6, HDC, HDGFL3, HEATR5B, HEBP1, HECTD1, HERC1, HES6, HHEX, HIC1, HIF1A, HIGD2A, HIP1, HK1, HLTF, HM13, HMGCLL1, HNMT, HNRNPA2B1, HNRNPD, HNRNPDL, HNRNPH3, HNRNPK, HNRNPUL1, HNRNPUL2, HOMEZ, HOXC6, HOXC8, HOXD8, HPS4, HPS6, HRH1, HSBP1, HSCB, HSD3B7, HSPB2, HTATIP2, HTATSF1, HTR2C, HYAL3, HYCC2, IBTK, ICE1, IER3, IER5L, IFI27L1, IFNA10, IFRD2, IGF1R, IGF2, IGFBP4, IGFBP6, IGSF11, IL11RA, IL15RA, IL16, IL1RAPL1, IL4R, ILK, IMPA2, INHBB, INSYN2A, INTS3, IQCK, IRAK1BP1, IRAK2, IRF8, IRS1, ISCU, ISG20, ISLR2, ITCH, ITGA11, ITGA5, ITGAE, ITM2B, ITM2C, ITPA, JRKL, KANK2, KAT2A, KAZALD1, KBTBD11, KCNK10, KCNK6, KCNMB2, KCNT2, KCTD1, KCTD12, KDELR2, KDM4B, KDM5B, KHDC1, KHK, KIAA1549L, KIF19, KIFBP, KIFC3, KL, KLC1, KLF6, KLHDC2, KLHDC3, KLHL20, KLHL30, KLHL4, KLHL7, KLHL8, KLHL9, KLRF1, KMT5C, KRCC1, KRT6C, KRTAP6-1, L3MBTL3, LACTB2, LAMA2, LAMB1, LAMB3, LANCL1, LARGE1, LARP6, LCMT2, LDB2, LEO1, LEPR, LEPROTL1, LFNG, LGALS12, LGALS3, LGALS3BP, LHCGR, LHX9, LIFR, LILRB5, LIMCH1, LIMK1, LINS1, LIPT1, LITAF, LMNA, LMO3, LMO4, LNPEP, LNPK, LONP2, LOX, LOXL4, LPAR1, LRATD2, LRCH4, LRFN3, LRMDA, LRP1, LRP1B, LRRC17, LRRC32, LRSAM1, LSM1, LSM4, LSM5, LSS, LTBP4, LTC4S, LTN1, LTV1, LXN, LYSMD2, MACROH2A2, MAD1L1, MAF1, MAGEA11, MAGED1, MAGEE2, MAGOHB, MAMDC4, MAMLD1, MAN2A2, MANBAL, MAOB, MAP1A, MAP2K2, MAP2K5, MAP3K1, MAP3K20, MAP4K4, MAP4K5, MAPK1IP1L, MAPK8IP3, MAPK9, MAPKAPK3, MARK1, MARS2, MAT2B, MATN4, MBNL2, MBOAT7, MBP, MCC, MCFD2, MCM7, MCTP1, MCUR1, ME3, MECOM, MED22, MEDAG, MEOX1, METTL22, MGAT3, MGLL, MICAL1, MICU1, MIMS2, MINAR1, MKLN1, MKRN2, MLF2, MLLT10, MLST8, MMD, MMP2, MNT, MON1B, MORC2, MORC4, MPDU1, MPST, MPZ, MPZL1, MPZL2, MRFAP1, MRPL14, MRPL22, MRPL27, MRPL37, MRPL4, MRPL41, MRPL53, MRPS15, MRPS16, MRPS2, MRPS24, MRPS27, MRPS35, MRPS5, MRPS6, MRTFA, MS4A2, MSRB3, MSX1, MT1F, MT1HL1, MTA3, MTMR11, MTMR14, MTMR8, MTMR9, MTO1, MTPN, MUSK, MVB12A, MVD, MVP, MXRA5, MYDGF, MYH9, MYL12A, MYL6, MYLK, MYO10, MYO5C, MYO7A, MYRIP, MZF1, N4BP2L1, NAA30, NAA35, NAALAD2, NAALADL1, NABP1, NAE1, NAGLU, NAP1L5, NARS1, NAV1, NBEA, NBL1, NCALD, NCAM1, NCAM2, NCBP2, NCF4, NCK1, NCKAP1, NCOA7, NCSTN, NDFIP2, NDN, NDNF, NDRG1, NDUFAF5, NDUFB11, NDUFB2, NECAB1, NECAB3, NECTIN3, NEDD9, NEK1, NEK3, NELFB, NFIL3, NFKBIL1, NFX1, NGF, NHERF1, NHLRC3, NIBAN2, NIN, NIPAL3, NIPSNAP3B, NISCH, NKD2, NKIRAS2, NLGN2, NLGN4X, NME6, NMT2, NNAT, NNT, NOAZFP, NOTCH3, NOVA2, NPC1L1, NPR3, NPY5R, NR2F1, NR2F2, NR3C2, NR4A1, NRM, NSD2, NSDHL, NSUN2, NSUN5, NT5DC1, NT5DC2, NTF3, NTM, NTN4, NTNG2, NUDT18, NUDT21, NUP210L, NUP54, NUSAP1, NXPE2, NYAP1, OAF, OAT, OBI1, OCEL1, OCIAD1, ODAD1, ODC1, ODF2, OLFML2A, OLFML2B, OLFML3, OOSP2, OPA1, OPLAH, OR2T35, OR5H2, OR5L1, OR5M8, OR6C4, OSBPL11, OXR1, OXSR1, OXT, P2RX3, P3H1, P3H2, P3H3, P3H4, P4HA2, PABIR2, PACSIN2, PAIP2, PAK1, PAK1IP1, PAK2, PAK4, PALLD, PAQR4, PARP10, PARP8, PBX3, PC, PCBD2, PCBP3, PCDH9, PCDHB2, PCDHB3, PCGF5, PCK1, PCMTD1, PCNT, PCNX2, PCNX4, PDCD2L, PDCD4, PDE1B, PDE3B, PDE4B, PDE4D, PDE7A, PDGFRA, PDZD2, PEA15, PER2, PER3, PEX1, PFAS, PFN1, PGBD1, PGLS, PGP, PGRMC1, PGRMC2, PHACTR2, PHACTR3, PHC2, PHETA2, PHF14, PHLDB2, PHOSPHO2, PHPT1, PHYH, PI16, PIDD1, PIEZO2, PIGN, PIGW, PIGY, PIH1D1, PIN1, PIP4P1, PITPNM1, PITX1, PKD1, PKD2, PKM, PKN1, PKN2, PKNOX1, PLA1A, PLA2G2A, PLAT, PLD2, PLD6, PLEC, PLEKHA1, PLEKHA5, PLEKHG2, PLEKHG3, PLEKHG4, PLIN1, PLLP, PLOD1, PLS3, PLSCR1, PLSCR2, PLSCR3, PLXNA3, PLXNB1, PMM1, PMP22, PMVK, PNKP, PNPLA3, PNPLA6, PNPLA8, POFUT2, POGLUT3, POLD4, POLR1C, POLR2A, POLR3GL, POMC, POMGNT2, POMP, PPCS, PPIB, PPIE, PPL, PPP1CA, PPP1R18, PPP1R1B, PPP2CA, PPP2CB, PPP2R5A, PQBP1, PRDM1, PRELP, PREPL, PRICKLE2, PRKAA1, PRKAR1A, PRKCD, PRKCH, PRKCZ, PRKRA, PRMT1, PRMT5, PROCR, PRP4K, PRRG1, PRRG3, PRRX2, PRXL2A, PSAP, PSME4, PTGER4, PTGFRN, PTGR1, PTHLH, PTK2, PTK2B, PTOV1, PTPN12, PTPN4, PTPRA, PTPRF, PTX3, PYCARD, PYGL, QPCT, RAB11A, RAB11FIP1, RAB18, RAB21, RAB28, RAB2B, RAB34, RAB3IL1, RAB9A, RABAC1, RACGAP1, RAD23B, RAE1, RAI1, RALGPS1, RALY, RANBP3, RANGRF, RAP1GDS1, RARS1, RARS2, RASA1, RASSF1, RASSF2, RBFA, RBL2, RBM17, RBM20, RBM25, RBM6, RCAN1, RCBTB2, RCN3, REL, REPS2, RET, RFFL, RFNG, RFXANK, RGCC, RGL2, RGS12, RGS17, RGS5, RHOG, RILPL1, RING1, RIOX2, RMDN2, RMDN3, RNF144B, RNF146, RNF19A, RNF24, RNF26, RNF34, RNF40, RNLS, RO60, ROCK2, RORB, RPIA, RPL28, RPL29, RPL32, RPL9, RPP25L, RPP30, RPS19BP1, RPS29, RPUSD3, RSBN1, RSPH4A, RSPO3, RSU1, RTCB, RTKN, RTL8C, RTN4, RUFY2, RUNX1, RWDD2A, RYBP, RYK, S100A11, S100A13, S100A16, S100A4, S100A6, SAA1, SAC3D1, SACK1H, SARAF, SARNP, SARS2, SASH1, SAV1, SAXO6, SBNO1, SCAND1, SCARA3, SCN4A, SCN9A, SCNN1B, SCPEP1, SDC1, SDE2, SEC14L1, SEC22C, SEC24C, SEC62, SEL1L2, SELENBP1, SELENOO, SELENOW, SERF2, SERPINA5, SERPINB3, SERPINH1, SETD4, SETDB1, SF3A2, SF3B5, SFRP4, SH3BGRL, SH3BGRL3, SH3BP5L, SH3D19, SH3PXD2B, SH3TC1, SHANK3, SHC1, SHE, SHMT1, SHMT2, SHROOM3, SIAH1, SIGLEC16, SIGMAR1, SIVA1, SIX5, SLC12A2, SLC12A9, SLC14A2, SLC16A9, SLC17A7, SLC19A1, SLC19A2, SLC22A12, SLC22A17, SLC22A3, SLC22A9, SLC25A1, SLC25A25, SLC25A29, SLC25A35, SLC25A39, SLC25A42, SLC25A46, SLC27A3, SLC27A5, SLC29A1, SLC30A4, SLC35A5, SLC35B2, SLC35G2, SLC35H1, SLC36A1, SLC38A10, SLC40A1, SLC43A3, SLC44A2, SLC44A3, SLC47A1, SLC4A4, SLC50A1, SLC66A3, SLC75A1, SLC7A10, SLC8B1, SLC9A9, SLC9D1, SLFN12, SLITRK4, SLK, SLMAP, SLTM, SLX9, SMAD5, SMAD7, SMARCA2, SMG1, SMG9, SMIM11, SMIM29, SMOC2, SNAPC2, SNCG, SND1, SNRK, SNRNP27, SNRPN, SNTA1, SNX1, SNX27, SNX30, SNX9, SOBP, SOCS2, SOCS4, SOD3, SORBS1, SORBS2, SORBS3, SOWAHC, SOX7, SPAG9, SPARCL1, SPCS1, SPINT2, SPMIP6, SPNS1, SPNS3, SPOCK1, SPON1, SPON2, SPOUT1, SPRY1, SPRY2, SPRYD3, SPSB1, SRGAP1, SRGN, SRI, SRSF12, SRSF2, SRSF3, SRSF8, SSBP3, SSH2, SSNA1, SSPN, SSTR2, ST3GAL2, ST3GAL4, ST3GAL5, ST6GALNAC3, STAMBPL1, STAP2, STARD3NL, STARD8, STAT1, STAT5A, STAT5B, STBD1, STC2, STK11IP, STK26, STK3, STK32B, STMN1, STMN4, STRAP, STRN3, STX11, STX3, SUB1, SUGP2, SULF2, SULT2B1, SUSD1, SUZ12, SVEP1, SVOPL, SWAP70, SYCP1, SYN2, SYNJ1, SYPL1, SYT17, SYT7, SYTL3, SZRD1, TADA3, TAF10, TAF1A, TAGLN3, TANC1, TAP2, TAX1BP1, TBC1D9, TBK1, TBXA2R, TCAIM, TCEAL2, TCHP, TCIRG1, TCTN1, TDRD7, TEAD2, TEDC2, TEF, TEK, TENT5A, TERF2, TERT, TFAP2D, TFIP11, TGDS, TGFBI, TGM2, THADA, THAP11, THAP2, THBS4, THOC5, THOC6, THSD1, THSD7B, THY1, TIMM44, TIMP1, TIMP3, TIMP4, TINAGL1, TJP2, TK1, TLE5, TLK1, TLR4, TM2D3, TM4SF1, TMBIM1, TMBIM4, TMED1, TMED3, TMED7, TMED9, TMEM100, TMEM106B, TMEM115, TMEM119, TMEM126B, TMEM135, TMEM141, TMEM144, TMEM14B, TMEM154, TMEM178A, TMEM218, TMEM245, TMEM59, TMEM60, TMEM74B, TMOD1, TMT1A, TMUB1, TNFAIP3, TNFRSF1A, TNK2, TNPO1, TNRC6A, TNS3, TOM1, TOMM20, TOP2B, TOR1AIP1, TP53BP1, TP53I3, TPO, TPPP3, TPRA1, TPRG1, TPSAB1, TPST1, TPX2, TRA2B, TRADD, TRAK1, TRAM1, TRAPPC1, TRAPPC5, TRAPPC8, TRDMT1, TRIM13, TRIM22, TRIM29, TRIM33, TRIM47, TRIM6, TRIOBP, TRMT1, TRO, TSC22D2, TSC22D3, TSEN15, TSHZ1, TSHZ3, TSKU, TSLIG3A, TSPAN13, TSPAN4, TSPAN6, TSPAN7, TSPO, TSPYL4, TTC21A, TTC28, TTC3, TTC39C, TTLL12, TTLL3, TUBA8, TUBB2A, TUBG2, TUFM, TUFT1, TULP3, TWIST1, TWSG1, TXNRD1, TYSND1, UBA7, UBE2D2, UBE2D3, UBE2E1, UBE2L3, UBE2N, UBE2Q2, UBTF, UBXN4, UBXN6, UEVLD, UFM1, UGGT1, ULK1, UNC45A, UNC50, UNKL, UPK1A, UPRT, UQCC1, URM1, USP2, USP24, USP38, UTP14A, UTP14C, UXT, VAMP1, VCAM1, VDAC3, VEGFC, VGLL3, VIPAS39, VPS25, VPS28, VPS33A, VPS45, VPS54, VPS8, VSX1, VWA3B, WAPL, WASF2, WASF3, WBP4, WDR13, WDR20, WDR26, WDR41, WDR45B, WDR46, WDR70, WDR83OS, WIPI1, WRNIP1, WSB1, WTAP, WTIP, WWC2, WWP2, XPNPEP1, XPNPEP2, XPO4, XPO6, XPR1, XRN1, YARS1, YBX2, YIF1B, YPEL1, YWHAB, YWHAG, ZBTB16, ZBTB45, ZBTB48, ZC3H14, ZC3H7A, ZCRB1, ZDHHC1, ZDHHC12, ZDHHC13, ZDHHC16, ZDHHC17, ZDHHC9, ZEB2, ZFP36L1, ZFP91, ZFPM1, ZFYVE19, ZGPAT, ZHX1, ZKSCAN5, ZMAT5, ZNF101, ZNF106, ZNF146, ZNF20, ZNF215, ZNF217, ZNF22, ZNF280B, ZNF282, ZNF385B, ZNF410, ZNF446, ZNF483, ZNF503, ZNF544, ZNF562, ZNF581, ZNF621, ZNF668, ZNF680, ZNF684, ZNF688, ZNF787, ZNF800, ZNF830, ZNHIT3, ZNRF3, ZP1, ZRANB2, ZSCAN2, ZZZ3
Column: srep15145-s7.xls-Adipose_aging_genes_on_MuTHER-Unnamed_1
Caption: Supplementary Data S6

Genes (10): ASPA, DHRS9, LBH, LIN7A, LPAR6, NEFH, OTUD7A, RASSF6, RNGTT, TIGIT
Column: srep15145-s7.xls-LCLs_aging_genes_on_MuTHER-Unnamed_1
Caption: Supplementary Data S6

Genes (185): ABTB3, ACACA, ACADVL, ACE2, ACER3, ACSS2, ADA, ADM, AGTPBP1, ALDH1A2, ANKS1A, APCDD1L, APEH, APOLD1, APRT, ARHGAP33, ARIH2, ARL4A, ATF6, ATG4A, ATP6V0A4, BBOX1, BCL6, BHLHE40, BMP6, BMX, C6orf52, CA12, CADM2, CARHSP1, CCDC3, CDK14, CERCAM, CGGBP1, CIART, CISH, CKB, CLDN5, CLEC10A, COL1A1, COL1A2, COL4A2, COL5A1, CPN2, CYP4X1, DHRS11, DPT, EBI3, ECM1, ELOVL6, EPB42, ERGIC3, FADS3, FAIM2, FAM124B, FAM135A, FASTK, FAXDC2, FBLN5, FGL2, FILIP1, FLNB, FMO3, FNDC5, FOCAD, FOXC1, GALNT16, GAP43, GBP4, GCHFR, GPC6, GPHN, GRAMD2B, GREB1L, GYPC, GZMH, H2BC5, HTATSF1, IGFBP6, IMPA2, IRS1, KBTBD11, KIF19, LEPR, LGALS3BP, LHCGR, LMO3, LRATD2, LRRC17, LSM1, MAMDC4, MARK1, MCUR1, MORC4, MPST, MPZL1, MPZL2, MTMR14, MUSK, MXRA5, MYL12A, NCAM2, NDUFAF5, NME6, NMT2, NOTCH3, NPR3, NR1D2, OLFM2, OXT, P4HA2, PCYOX1, PDE1B, PDE4B, PER3, PGM3, PHACTR3, PIEZO2, PLA1A, PLLP, PLOD1, PLXNA3, PNPLA3, POLD4, POMGNT2, PPCS, PRRG1, RANBP3, RBM20, RET, RMDN3, RNF144B, RNLS, RORA, RPS6KA2, RWDD2A, SBNO1, SEL1L2, SHROOM3, SLC16A9, SLC17A7, SLC38A10, SLC47A1, SLITRK4, SLMAP, SLTM, SMAD7, SMOC1, SNRPD3, SNTA1, SPOCK1, SPON1, SSH2, ST3GAL5, STC2, STX11, SVEP1, SYT17, THY1, TLE2, TMEM178A, TMEM74B, TMOD1, TPD52, TPPP3, TPRG1, TRAK1, TRIM8, TRIOBP, TSKU, TSPAN6, TYSND1, UBTF, UEVLD, USP24, VCAM1, VEGFC, VPS45, WWC2, YIF1B, ZBTB16, ZDHHC16, ZGPAT, ZNF385B, ZSCAN2
Column: srep15145-s8.xls-GLASS_adipose-Unnamed_1
Caption: Supplementary Data S7

Genes (183): ABTB3, ACACA, ACADVL, ACE2, ACER3, ACSS2, ADA, ADM, AGTPBP1, ALDH1A2, ANKS1A, APCDD1L, APEH, APOLD1, APRT, ARHGAP33, ARIH2, ARL4A, ATF6, ATG4A, ATP6V0A4, BBOX1, BCL6, BHLHE40, BMP6, BMX, C6orf52, CA12, CADM2, CARHSP1, CCDC3, CDK14, CERCAM, CGGBP1, CIART, CISH, CKB, CLDN5, CLEC10A, COL1A1, COL1A2, COL4A2, COL5A1, CPN2, CYP4X1, DHRS11, DPT, EBI3, ECM1, ELOVL6, EPB42, ERGIC3, FADS3, FAIM2, FAM124B, FAM135A, FASTK, FAXDC2, FBLN5, FGL2, FILIP1, FLNB, FMO3, FNDC5, FOCAD, FOXC1, GALNT16, GAP43, GBP4, GCHFR, GPC6, GPHN, GRAMD2B, GREB1L, GYPC, GZMH, H2BC5, HTATSF1, IGFBP6, IMPA2, IRS1, KBTBD11, LEPR, LGALS3BP, LHCGR, LMO3, LRATD2, LRRC17, LSM1, MAMDC4, MARK1, MORC4, MPST, MPZL1, MPZL2, MTMR14, MUSK, MXRA5, NCAM2, NDUFAF5, NME6, NMT2, NOTCH3, NPR3, NR1D2, NTRK3, OLFM2, OXT, P4HA2, PCYOX1, PDE1B, PDE4B, PER3, PGM3, PHACTR3, PIEZO2, PLA1A, PLLP, PLOD1, PLXNA3, PNPLA3, POLD4, POMGNT2, PPCS, PRRG1, RANBP3, RBM20, RET, RMDN3, RNF144B, RNLS, RORA, RPS6KA2, RWDD2A, SBNO1, SEL1L2, SHROOM3, SLC16A9, SLC17A7, SLC38A10, SLC47A1, SLITRK4, SLMAP, SLTM, SMAD7, SMOC1, SNRPD3, SNTA1, SPOCK1, SPON1, SSH2, ST3GAL5, STC2, STX11, SVEP1, SYT7, THY1, TLE2, TMEM178A, TMEM74B, TMOD1, TPD52, TPPP3, TPRG1, TRAK1, TRIM8, TRIOBP, TSKU, TSPAN6, TYSND1, UBTF, UEVLD, USP24, VCAM1, VEGFC, VPS45, WWC2, YIF1B, ZBTB16, ZDHHC16, ZGPAT, ZNF385B, ZSCAN2
Column: srep15145-s8.xls-GLASS_adipose-Unnamed_2
Caption: Supplementary Data S7

Paper: PMC4609956 (part 1 of 2)
